Paper: PMC8831694
Gene lists read by software from the paper's tables and supplementary files (Rummagene). Names were converted to human gene symbols, whatever the organism studied; row order is not kept.

Column: fonc-12-827956.nxml--m
Caption: m6A regulators in regulating RNAs in ovarian cancer are shown in Figure 4 and **Table 3**  The roles of different m6A regulators in regulating RNAs in ovarian cancerTRIM29EIF3CNANOGFBW7PDE1CPDE4BAXLmiR-145miR-126-5p
Genes (5): ALKBH5, FTO, METTL3, YTHDF1, YTHDF2

Column: fonc-12-827956.nxml--Genes_RNAs
Genes (7): AXL, EIF3C, FBXW7, NANOG, PDE1C, PDE4B, TRIM29
